Paper: PMC11668175
Gene lists read by software from the paper's tables and supplementary files (Rummagene). Names were converted to human gene symbols, whatever the organism studied; row order is not kept.

Column: fcae447.nxml-Table_1-Gene
Genes (5): SCN2A, ATP1A3, ATP1A2, SCN1A, CACNA1A
